Paper: PMC5811965
Gene lists read by software from the paper's tables and supplementary files (Rummagene). Names were converted to human gene symbols, whatever the organism studied; row order is not kept.

Column: 12881_2018_528_MOESM1_ESM.xls-S3-gene_list_expansion_coh-Supplementary_Table_3_-_Targeted_gene_panel
Caption: patients and those of the normal glucose tolerant controls are given in Additional file **1**  Sample information and clinical characteristics. Table S1b. Summary of clinical characteristics of MODY patient samples. Table S2a. Sequencing statistics of combined exome and WGS. Table S2b. Sequencing statistics of targeted exome samples. Table S3. Targeted gene panel. Table S4. Candidate variants identified in MODY samples. Table S5. Differentially expressed genes - NKX6–1 (XLS 292 kb)
Genes (1949): AAAS AARS1 AARS2 ABAT ABCA1 ABCA4 ABCB7 ABCC3 ABCC6 ABCC8 ABCC9 ABCD1 ABCG2 ABCG5 ABCG8 ABHD12 ABHD5 ABL1 ACAD9 ACADM ACADS ACADVL ACAT1 ACAT2 ACBD5 ACO2 ACP5 ACSL4 ACSL6 ACTA1 ACTA2 ACTB ACTC1 ACTG1 ACTN2 ACVR1 ACY1 ADA ADAM9 ADAMTS18 ADAMTSL2 ADCY9 ADGRA3 ADGRB3 ADGRG1 ADGRV1 ADM ADSL AFF2 AFG3L2 AGA AGAP2 AGK AGL AGRN AGTR2 AHI1 AICDA AIFM1 AIMP1 AIP AIPL1 AIRE AK2 AKAP9 AKR1C3 AKT1 AKT2 AKT3 ALAS2 ALDH5A1 ALDH7A1 ALG1 ALG12 ALG13 ALG2 ALG3 ALG6 ALG8 ALG9 ALK ALMS1 ALPL ALS2 AMACR AMPD1 AMT ANAPC5 ANG ANK2 ANKRD1 ANKRD11 ANO10 ANO3 ANO5 ANOS1 ANTXR2 AP1S2 AP3B1 AP4B1 AP4E1 AP4M1 AP4S1 AP5Z1 APC APC2 APEX1 APOA1 APOA5 APOB APOC2 APOC3 APOE APTX AR ARFGEF2 ARHGEF10 ARHGEF28 ARHGEF6 ARHGEF9 ARL13B ARL2BP ARL6 ARSA ARSB ARSL ARX ASAH1 ASL ASPA ASPM ASS1 ASXL1 ATCAY ATL1 ATM ATN1 ATP13A2 ATP1A3 ATP2A2 ATP5F1E ATP6AP2 ATP6V1B1 ATP7A ATP7B ATP8A2 ATPAF2 ATR ATRX ATXN1 ATXN10 ATXN2 ATXN3 ATXN7 AUH AURKA AUTS2 AVPR1A AXL B4GALT1 B9D1 B9D2 BAG3 BAP1 BARD1 BAX BBIP1 BBS1 BBS10 BBS12 BBS2 BBS4 BBS5 BBS7 BBS9 BCKDHA BCKDHB BCKDK BCL11A BCL2 BCL3 BCOR BCR BCS1L BDNF BEAN1 BEST1 BICC1 BICD2 BIN1 BIRC3 BIRC5 BIRC6 BLK BLM BLNK BLOC1S3 BLOC1S6 BMP1 BMP4 BMPR1A BMPR2 BOLA3 BRAF BRCA1 BRCA2 BRIP1 BRWD3 BSCL2 BSND BTD BTK BUB1B C19orf12 C1QA C1QB C1QC C1R C1S C2 C3 C4B C5 C6 C7 C8A C8B C9 C9orf72 CA2 CA4 CA8 CABP4 CACNA1A CACNA1C CACNA1D CACNA1F CACNA1H CACNA2D1 CACNA2D4 CACNB2 CACNB4 CALR3 CAMTA1 CAPN3 CAPN5 CARD11 CARD9 CARM1 CASK CASP10 CASP8 CASQ2 CATSPER2 CAV1 CAV3 CAVIN1 CBFA2T3 CBL CBLC CBS CC2D2A CCDC50 CCDC78 CCND1 CCND2 CCND3 CCNE1 CCT5 CD19 CD247 CD27 CD3D CD3E CD3G CD40 CD40LG CD44 CD46 CD55 CD59 CD79A CD79B CD81 CD82 CD8A CDAN1 CDC25A CDC42 CDC73 CDH1 CDH23 CDH3 CDHR1 CDK2 CDK4 CDK5RAP2 CDK6 CDK7 CDKL5 CDKN1A CDKN1B CDKN1C CDKN2A CDKN2B CDKN2C CDKN2D CDX2 CEBPA CEBPE CEL CEP135 CEP152 CEP164 CEP290 CEP41 CEP57 CEP63 CERK CERKL CETP CFAP410 CFAP418 CFB CFD CFH CFHR1 CFHR3 CFHR5 CFI CFL2 CFP CFTR CHAT CHD7 CHD8 CHEK1 CHEK2 CHGB CHKB CHM CHMP1A CHMP2B CHN1 CHRNA1 CHRNA2 CHRNA4 CHRNB1 CHRNB2 CHRND CHRNE CHRNG CHST14 CIB2 CIITA CISD2 CIZ1 CLCN1 CLCN2 CLCN7 CLDN14 CLEC4D CLEC7A CLN3 CLN5 CLN6 CLN8 CLRN1 CLTC CNGA1 CNGA3 CNGB1 CNGB3 CNNM4 CNTN1 CNTNAP2 CNTNAP5 COA5 COCH COG1 COG4 COG5 COG6 COG7 COG8 COL11A1 COL11A2 COL18A1 COL1A1 COL1A2 COL2A1 COL3A1 COL4A1 COL4A3 COL4A4 COL4A5 COL5A1 COL5A2 COL6A1 COL6A2 COL6A3 COL9A1 COL9A2 COL9A3 COLEC11 COLQ COQ2 COQ4 COQ6 COQ8A COQ9 CORO1A COX10 COX14 COX15 COX20 COX4I2 COX6B1 CP CPA6 CPAP CPLANE1 CPS1 CPT1A CPT2 CR2 CRAT CRB1 CREBBP CRPPA CRTAP CRX CRYAB CRYM CSF1R CSF3R CSMD3 CSNK1G2 CSRP3 CSTB CTC1 CTDP1 CTF1 CTNNA1 CTNNB1 CTNS CTRC CTSA CTSC CTSD CTSK CUL4B CWF19L1 CXCR4 CYBA CYBB CYLD CYP19A1 CYP1B1 CYP27A1 CYP2U1 CYP4V2 CYP7B1 D2HGDH DAG1 DARS2 DBH DBT DCLRE1C DCTN1 DCX DDB2 DDC DDHD1 DDHD2 DDIT3 DDR2 DEPDC5 DES DGKB DGKG DGKI DGKZ DGUOK DHCR7 DHDDS DHFR DHTKD1 DIABLO DIAPH1 DIAPH3 DICER1 DIRAS3 DIS3L2 DKC1 DLAT DLD DLG3 DLGAP2 DLST DMD DNAJB6 DNAJC19 DNAJC5 DNAJC6 DNM1L DNM2 DNMT1 DNMT3B DOCK4 DOCK8 DOK7 DOLK DOT1L DPAGT1 DPM1 DPM3 DPP10 DPP6 DPYD DRD1 DRD2 DRP2 DSC2 DSG2 DSP DSPP DST DTHD1 DTNA DTNB DTNBP1 DYM DYNC1H1 DYNC2H1 DYSF E2F1 EARS2 EBP EEF2 EFEMP1 EFHC1 EFTUD2 EGF EGFR EGR2 EHMT1 EIF2AK3 EIF2B1 EIF2B2 EIF2B3 EIF2B4 EIF2B5 ELAC2 ELANE ELF4 ELK1 ELOVL2 ELOVL4 ELP1 EMC1 EMD EMX2 EN2 ENG ENO3 ENPP2 EOMES EP300 EP400 EPCAM EPG5 EPHA2 EPHA3 EPHA8 EPHB1 EPHB2 EPHB4 EPHB6 EPM2A EPO ERBB2 ERBB3 ERBB4 ERCC1 ERCC2 ERCC3 ERCC4 ERCC5 ERCC6 ERCC8 ERG ERLIN2 ESPN ESR1 ESR2 ESRRB ETFA ETFB ETFDH ETHE1 ETS2 ETV4 EVC EVC2 EWSR1 EXOC8 EXOSC3 EXT1 EXT2 EYA4 EYS EZH2 F12 FA2H FADD FAM161A FANCA FANCB FANCC FANCD2 FANCE FANCF FANCG FANCI FANCL FANCM FARS2 FAS FASLG FASTKD2 FBLN5 FBN1 FBN2 FBXO7 FBXW7 FCGR3A FCN3 FERMT3 FES FGD1 FGD4 FGF14 FGF3 FGF8 FGFR1 FGFR2 FGFR3 FGFR4 FH FHIT FHL1 FHL2 FIG4 FKBP10 FKBP14 FKRP FKTN FLCN FLNA FLNB FLNC FLT1 FLT3 FLT4 FLVCR1 FMR1 FN1 FOLR1 FOS FOXC1 FOXG1 FOXN1 FOXO1 FOXO3 FOXP1 FOXP2 FOXP3 FOXRED1 FPR1 FRG1 FSCN2 FTL FTSJ1 FUCA1 FURIN FUS FXN FZD4 G6PC1 G6PC3 G6PD GAA GAB1 GABRA1 GABRB3 GABRD GABRG1 GABRG2 GAD1 GAD2 GALC GALNS GAMT GAN GATA1 GATA2 GATA3 GATA4 GATA6 GATAD1 GATM GBA1 GBA2 GBE1 GCDH GCH1 GCK GCLC GCSH GDAP1 GDI1 GFAP GFER GFI1 GFM1 GFM2 GFPT1 GIPC3 GJA1 GJA5 GJB1 GJB2 GJB3 GJB4 GJB6 GJC1 GJC2 GK GLA GLB1 GLDC GLI2 GLI3 GLIS3 GLUD1 GM2A GMPS GNA14 GNAS GNAT1 GNAT2 GNE GNPTAB GNPTG GNRH1 GNRHR GNS GOSR2 GPC3 GPD1L GPIHBP1 GPR179 GPSM2 GRB2 GRHL2 GRIA3 GRIN2A GRIN2B GRK1 GRM1 GRM6 GRN GRPR GRXCR1 GSDME GSK3B GSTP1 GSTT1 GTF2H5 GUCA1A GUCA1B GUCY2D GUSB GYG1 GYS1 HADH HARS1 HARS2 HAX1 HBA1 HBA2 HCCS HCN4 HDAC1 HDAC2 HDAC3 HDAC4 HEPACAM HEXA HEXB HGF HGSNAT HIF1A HLCS HMCN1 HMGA1 HMGCL HMGCS2 HNF1A HNF1B HNF4A HNRNPA1 HNRNPA2B1 HOXA1 HOXA9 HOXD10 HOXD11 HPRT1 HPS1 HPS3 HPS4 HPS5 HPS6 HRAS HSD17B10 HSD17B4 HSP90AA1 HSPB1 HSPB3 HSPB8 HSPD1 HSPG2 HUWE1 HYAL1 HYCC1 IBA57 ICAM1 ICOS IDH1 IDH2 IDH3B IDS IDUA IER3IP1 IFITM5 IFNG IFNGR1 IFNGR2 IFRD1 IFT122 IFT140 IFT43 IFT80 IGBP1 IGF1R IGF2R IGFBP3 IGHMBP2 IGLL1 IKBKG IKZF1 IL10RA IL10RB IL12B IL12RB1 IL17F IL17RA IL1RAPL1 IL1RN IL2 IL21R IL2RA IL2RG IL36RN IL7R ILDR1 IMMP2L IMPDH1 IMPG1 IMPG2 INPP5E INS INSR INVS IQCB1 IRAK4 IRF8 IRS1 ISCU ITCH ITGA7 ITGB2 ITGB3 ITK ITM2B ITPR1 IVD JAG1 JAK2 JAK3 JPH2 JRK JUP KALRN KARS1 KAT2B KAT6B KATNAL2 KBTBD13 KCNA1 KCNA5 KCNC3 KCND3 KCNE1 KCNE2 KCNE3 KCNE5 KCNH2 KCNJ10 KCNJ11 KCNJ13 KCNJ2 KCNJ5 KCNJ8 KCNMA1 KCNQ1 KCNQ2 KCNQ3 KCNQ4 KCNV2 KCTD13 KCTD7 KDM5C KDR KIAA1549 KIF11 KIF1A KIF1B KIF5A KIF7 KIRREL3 KISS1R KIT KLF11 KLF6 KLF8 KLHL3 KLHL7 KLHL9 KMT2A KMT2C KMT2D KRAS L1CAM L2HGDH LAMA1 LAMA2 LAMA3 LAMA4 LAMB2 LAMB3 LAMC2 LAMC3 LAMP1 LAMP2 LAMTOR2 LARGE1 LBR LCA5 LCK LDB3 LDHA LDLR LDLRAD4 LDLRAP1 LGI1 LHFPL5 LHX3 LIAS LIFR LIG1 LIG4 LIPA LIPC LITAF LMNA LMNB1 LMO2 LOXHD1 LPIN1 LPIN2 LPL LRAT LRBA LRIT3 LRP5 LRPPRC LRRC8A LRRK2 LRSAM1 LRTOMT LTBP1 LYST LZTFL1 MAGI2 MAGT1 MAK MAL MAMLD1 MAN2B1 MANBA MAOA MAP2K1 MAP2K4 MAP3K1 MAPK1 MAPK10 MAPK3 MAPK9 MARS2 MARVELD2 MASP2 MATR3 MAX MBD5 MBL2 MBTPS2 MC2R MCCC1 MCCC2 MCEE MCM4 MCOLN1 MCPH1 MDC1 MDM2 MDM4 MECOM MECP2 MED12 MED25 MEF2C MEFV MEGF10 MEN1 MERTK MET MFN2 MFRP MFSD8 MGAT2 MGME1 MID1 MINPP1 MKKS MKS1 MLC1 MLH1 MLYCD MMAA MMAB MMACHC MMADHC MMD2 MMUT MNX1 MOGS MPDU1 MPI MPL MPO MPV17 MPZ MR1 MRE11 MRPS16 MRPS22 MS4A1 MSH2 MSH3 MSH6 MSMO1 MSR1 MSRB3 MST1R MSTN MT-ATP6 MT-ND1 MT-ND4 MT-ND5 MT-ND6 MTAP MTFMT MTHFD1 MTHFR MTHFS MTM1 MTMR14 MTMR2 MTO1 MTOR MTPAP MTRFR MTTP MUC1 MUSK MUTYH MVK MXI1 MYBPC1 MYBPC3 MYC MYCL MYCN MYD88 MYF6 MYH11 MYH14 MYH2 MYH3 MYH6 MYH7 MYH8 MYH9 MYL2 MYL3 MYLK MYLK2 MYO15A MYO1A MYO1C MYO1F MYO3A MYO6 MYO7A MYOT MYOZ2 MYPN NAGA NAGLU NAV3 NBN NCF2 NCF4 NCOA2 NCSTN NDE1 NDP NDRG1 NDUFA1 NDUFA10 NDUFA11 NDUFA12 NDUFA13 NDUFA2 NDUFA9 NDUFAF1 NDUFAF2 NDUFAF3 NDUFAF4 NDUFAF5 NDUFAF6 NDUFAF7 NDUFB3 NDUFB9 NDUFS1 NDUFS2 NDUFS3 NDUFS4 NDUFS6 NDUFS7 NDUFS8 NDUFV1 NDUFV2 NEB NEFH NEFL NEGR1 NEK1 NEK2 NEU1 NEUROD1 NEXMIF NEXN NF1 NF2 NFKBIA NFU1 NGF NHEJ1 NHLRC1 NHP2 NHS NIPA1 NIPBL NKX2-1 NKX2-2 NKX2-5 NKX6-1 NLGN3 NLGN4X NLRP12 NLRP3 NMNAT1 NOD2 NOP10 NOP56 NOS1AP NOS2 NOS3 NOTCH1 NOTCH2 NOTCH3 NPC1 NPC2 NPHP1 NPHP3 NPHP4 NPM1 NPPA NR1I3 NR2E1 NR2E3 NR2F1 NR3C1 NRAS NRL NRXN1 NSD1 NSDHL NSMCE3 NTNG1 NTRK1 NTRK3 NUBPL NUP214 NUP62 NYX OAT OCLN OCRL OFD1 OGDH OPA1 OPA3 OPHN1 OPN1LW OPN1MW OPN1SW OPTN ORAI1 OSTM1 OTC OTOA OTOF OTOR OTUD4 OTX2 OXCT1 P3H1 PABPN1 PAFAH1B1 PAFAH1B2 PAH PAK3 PAK5 PALB2 PANK2 PARK7 PARP1 PARP2 PAX2 PAX3 PAX4 PAX6 PC PCARE PCBD1 PCCA PCCB PCDH15 PCDH19 PCDH9 PCNA PCNT PCSK9 PDE10A PDE6A PDE6B PDE6C PDE6G PDE6H PDGFA PDGFB PDGFRA PDGFRB PDHA1 PDHB PDHX PDP1 PDSS1 PDSS2 PDX1 PDXK PDYN PDZD7 PEPD PEX1 PEX10 PEX11B PEX12 PEX13 PEX14 PEX16 PEX19 PEX2 PEX26 PEX3 PEX5 PEX6 PEX7 PFKM PFN1 PGAM2 PGK1 PGM1 PGR PHF6 PHF8 PHKA1 PHOX2B PHYH PIGA PIGS PIK3C3 PIK3CA PIK3CB PIK3CD PIK3CG PIK3R1 PIK3R2 PIK3R5 PINK1 PIP5K1B PITPNM3 PITX2 PJVK PKD1 PKD2 PKHD1 PKP2 PLA2G5 PLA2G6 PLCB1 PLCG1 PLCG2 PLEC PLEKHG4 PLEKHG5 PLEKHM1 PLG PLN PLOD1 PLOD2 PLP1 PML PMM2 PMP22 PMS1 PMS2 PNKD PNKP PNP PNPLA2 PNPLA6 PNPO PNPT1 POLE POLG POLG2 POLR3A POLR3B POMGNT1 POMGNT2 POMT1 POMT2 PON3 PORCN POT1 POU3F4 POU4F3 PPARA PPARG PPARGC1A PPIB PPP1R13L PPP1R3A PPP2CB PPP2R1A PPP2R1B PPP2R2B PPT1 PQBP1 PRCD PRF1 PRICKLE1 PRICKLE2 PRKAG2 PRKAR1A PRKCA PRKCG PRKCZ PRKDC PRKN PRKRA PRNP PROK2 PROKR2 PROM1 PRPF3 PRPF31 PRPF6 PRPF8 PRPH PRPH2 PRPS1 PRRT2 PRX PSAP PSEN1 PSEN2 PSENEN PSMB8 PSTPIP1 PTCH1 PTCH2 PTCHD1 PTEN PTF1A PTGS2 PTH1R PTK2 PTPN11 PTPRB PTPRC PTPRD PTPRF PTPRQ PTS PUS1 PYGM QDPR RAB18 RAB27A RAB28 RAB39B RAB3GAP1 RAB3GAP2 RAB7A RAC2 RAD50 RAD51 RAD51B RAD51C RAD51D RAF1 RAG1 RAG2 RAI1 RANGRF RAPSN RARA RARS2 RASGRP2 RAX2 RB1 RBCK1 RBFOX1 RBM20 RBP3 RBP4 RD3 RDH12 RDH5 RDX RECQL4 REEP1 RELN RET RETREG1 RFT1 RFX5 RFX6 RFXANK RFXAP RGR RGS9 RGS9BP RHBDF2 RHEB RHO RHOA RHOH RIMS1 RLBP1 RMND1 RNASEH2A RNASEH2B RNASEH2C RNASEL RNASET2 RNF168 RNF170 RNF216 ROGDI ROM1 ROS1 RP1 RP1L1 RP2 RP9 RPE65 RPGR RPGRIP1 RPGRIP1L RPL10 RPS6KA1 RPS6KA2 RPS6KA3 RPS6KB1 RPSA RRM2B RS1 RTEL1 RTN2 RUBCN RUNX1 RUNX1T1 RYR1 RYR2 SACS SAG SAMHD1 SARS2 SATB2 SBDS SBF2 SCARB2 SCN10A SCN1A SCN1B SCN2A SCN3B SCN4A SCN4B SCN5A SCN8A SCN9A SCO1 SCO2 SCP2 SDCCAG8 SDHA SDHAF1 SDHAF2 SDHB SDHC SDHD SEC23B SELENON SEMA3A SEMA4A SEPSECS SERAC1 SERPINB6 SERPINF1 SERPING1 SERPINH1 SETX SGCA SGCB SGCD SGCE SGCG SGCZ SGSH SH2D1A SH3TC2 SHANK2 SHANK3 SHC1 SHH SHROOM4 SIAE SIGMAR1 SIL1 SIX1 SIX3 SKI SKIC2 SKIC3 SKP2 SLC12A1 SLC12A6 SLC16A2 SLC17A5 SLC17A8 SLC19A2 SLC19A3 SLC1A3 SLC22A5 SLC24A1 SLC25A12 SLC25A15 SLC25A19 SLC25A20 SLC25A22 SLC25A3 SLC25A38 SLC25A4 SLC26A2 SLC26A4 SLC26A5 SLC29A3 SLC2A1 SLC2A10 SLC2A2 SLC33A1 SLC35A1 SLC35C1 SLC35D1 SLC37A4 SLC38A8 SLC39A13 SLC39A4 SLC46A1 SLC4A11 SLC6A1 SLC6A19 SLC6A3 SLC6A4 SLC6A8 SLC8A1 SLC9A6 SLC9A9 SLCO1B1 SLX4 SMAD2 SMAD3 SMAD4 SMARCA4 SMARCAL1 SMARCB1 SMC1A SMG6 SMN1 SMN2 SMO SMPD1 SMPX SMS SNAP29 SNCA SNCG SNRNP200 SNRPN SNTA1 SNTB1 SNTB2 SNX10 SOCS1 SOCS2 SOD1 SOS1 SOX10 SOX2 SOX3 SOX5 SOX9 SP1 SP110 SP7 SPART SPAST SPATA7 SPEN SPG11 SPG21 SPG7 SPINK1 SPINK5 SPP1 SPR SPRY2 SPTAN1 SPTBN2 SPTLC1 SPTLC2 SRC SREBF2 SRGAP2 SRL SRPX2 SSPN ST3GAL3 ST7 STAT1 STAT2 STAT3 STAT4 STAT5B STIL STIM1 STK11 STK3 STK4 STRC STUB1 STX11 STXBP1 STXBP2 SUCLA2 SUCLG1 SUFU SUMF1 SUOX SURF1 SYN1 SYNE1 SYP SYT14 TACO1 TACR3 TAF1 TAL1 TAP1 TAP2 TAPBP TARDBP TBC1D24 TBCE TBL1X TBP TBX1 TBX20 TBXAS1 TCAP TCF12 TCF21 TCF3 TCF4 TCIRG1 TCN2 TCTN1 TCTN2 TCTN3 TDP1 TEAD1 TECTA TEK TERT TET2 TFE3 TFG TGFB1 TGFB2 TGFB3 TGFBR1 TGFBR2 TGIF1 TGM6 TH THAP1 THBD THBS1 TICAM1 TIMM44 TIMM8A TIMP3 TINF2 TJP2 TK1 TK2 TLR3 TLX1 TMC1 TMC6 TMC8 TMEM126A TMEM127 TMEM138 TMEM216 TMEM231 TMEM237 TMEM38B TMEM43 TMEM67 TMEM70 TMIE TMPO TMPRSS3 TMPRSS5 TNFRSF11A TNFRSF13B TNFRSF13C TNFRSF1A TNFSF11 TNK2 TNNC1 TNNI2 TNNI3 TNNT1 TNNT2 TNNT3 TNPO3 TNXB TOP2A TOPORS TOR1A TP53 TP73 TPK1 TPM1 TPM2 TPM3 TPO TPP1 TPR TPRN TRAF3 TRDN TREM2 TREX1 TRIM32 TRIOBP TRIP11 TRMU TRPM1 TRPM4 TRPV4 TRRAP TSC1 TSC2 TSEN2 TSEN34 TSEN54 TSFM TSPAN12 TSPAN7 TTBK2 TTC19 TTC21B TTC8 TTN TTPA TTR TUBA1A TUBA4A TUBA8 TUBB2B TUBB3 TUBB4A TUBGCP6 TUFM TULP1 TYK2 TYMP TYROBP UBA1 UBE2A UBE3A UBQLN2 UNC119 UNC13D UNC93B1 UNG UPF3B UQCRB UQCRC2 UQCRQ UROC1 USB1 USH1C USH1G USH2A VAMP1 VAPB VCAN VCL VCP VDAC1 VDR VEGFA VEGFD VHL VLDLR VPS13A VPS13B VPS35 VPS37A VPS54 VRK1 WAS WASHC5 WDPCP WDR19 WDR35 WDR62 WDR81 WFS1 WHRN WIPF1 WNK1 WNT1 WRAP53 WRN WT1 XIAP XK XPA XPC XPNPEP3 YARS1 YARS2 YWHAE ZAP70 ZBTB24 ZCCHC12 ZDHHC15 ZDHHC9 ZEB2 ZFP57 ZFYVE26 ZFYVE27 ZIC1 ZIC2 ZIC4 ZNF331 ZNF41 ZNF423 ZNF507 ZNF513 ZNF592 ZNF674 ZNF711 ZNF804A ZNF81 ZNHIT6

Column: 12881_2018_528_MOESM1_ESM.xls-S4-Candiate_variants-Unnamed_3
Genes (19): ABCC8 AKT2 BLK CEL EIF2AK3 GCK GLIS3 HADH HNF1A HNF1B KCNJ11 KLF11 MNX1 NKX2-2 NKX6-1 PDX1 PTF1A RFX6 WFS1
